Source: Rummagene, which extracts columns of genes from supplementary tables. Genes are given as human symbols even where the study used another organism, and not in the table's order.

Genes (37): SUN1, KRTCAP2, DMKN, RPS7, STAT2, ELP5, PAN2, SMTN, TAF15, CTDNEP1, NDUFAF7, SHMT2, SLC29A1, LZTR1, SEC14L1, QKI, IFT80, ZWINT, PAX6, FAHD2A, OXA1L, EWSR1, SOD2, PAXX, PHKG2, NPRL2, MACF1, COG4, CIAO1, PCK2, ISCU, POMT1, CCHCR1, IRAK1, PLEKHG3, IDH3A, DDX51
Column: 41467_2026_72350_MOESM6_ESM.xlsx-Intron_retention-Unnamed_1

Paper: PMC13315716
